Paper: PMC5889078
Gene lists read by software from the paper's tables and supplementary files (Rummagene). Names were converted to human gene symbols, whatever the organism studied; row order is not kept.

Column: v1.xml-Table_I-Targeted_genes
Genes (6): F8, F9, FANCC, HBB, ITGB3, JAK2
